Paper: PMC11147769
Source: Rummagene, which extracts columns of genes from supplementary tables. Genes are given as human symbols even where the study used another organism, and not in the table's order.

Column: 41375_2024_2253_MOESM1_ESM.docx-1-CH_genes
Genes (20): ASXL1, BCOR, BCORL1, CBL, DNMT3A, GNAS, GNB1, IDH1, IDH2, JAK2, PPM1D, PTPN11, SF3B1, SRSF2, STAG2, STAT3, TET2, TP53, U2AF1, WT1

Column: 41375_2024_2253_MOESM1_ESM.docx-1-Other_myeloid_genes
Genes (21): BRAF, CALR, CEBPA, CSF3R, ETV6, EZH2, FLT3, GATA1, GATA2, KIT, KRAS, MPL, MYD88, NF1, NOTCH1, NPM1, NRAS, PHF6, RUNX1, SETBP1, XPO1

Column: 41375_2024_2253_MOESM1_ESM.docx-1-HR-related_genes
Genes (26): ABRAXAS1, ATR, BARD1, BRCA1, BRCA2, BRIP1, CDK12, CHEK1, EMSY, FANCA, FANCC, FANCI, FANCL, MLH1, MRE11, MSH2, MSH6, NBN, PALB2, PMS2, PTEN, RAD50, RAD51C, RAD51D, RAD52, RAD54L

Column: 41375_2024_2253_MOESM2_ESM.xlsx-SomaticMutations_d1-Gene
Genes (21): ASXL1, ATM, ATR, BCORL1, BRCA1, BRCA2, CDK12, CEBPA, CHEK2, DNMT3A, GNAS, KIT, PMS2, PPM1D, PTPN11, RAD21, RAD50, RAD54L, SF3B1, TET2, TP53
